Gene lists read by software from the paper's tables and supplementary files (Rummagene). Names were converted to human gene symbols, whatever the organism studied; row order is not kept.

Genes (5): TNC CCL27 CLC HSPG2 HP
Column: healthcare-12-02293.nxml-Table_5-Categories

Paper: PMC11593833
